Gene lists read by software from the paper's tables and supplementary files (Rummagene). Names were converted to human gene symbols, whatever the organism studied; row order is not kept.

Genes (10): CYP19A1, BAX, PGR, PTGS2, AREG, GGT1, TRPC1, PCNA, TMCO1, EREG
Column: CTM2-11-e510-s001.docx-1-Antigen
Caption: Supporting information  Click here for additional data file

Paper: PMC8387720
